Source: Rummagene, which extracts columns of genes from supplementary tables. Genes are given as human symbols even where the study used another organism, and not in the table's order.

Genes (5): COL1A1, GAPDH, HMOX1, IL6, PTGS2
Column: antioxidants-11-01313.nxml--Gene
Caption: PCR master mix (Life Technology, Milan, Italy). The primer sequences used are shown in **Table 1**  Primers used in this studyα -SMACOX-2COL1A1GAPDHHO-1IL-1βIL-6TGF- βTNF-α

Paper: PMC9312095
